Paper: PMC8640088
Gene lists read by software from the paper's tables and supplementary files (Rummagene). Names were converted to human gene symbols, whatever the organism studied; row order is not kept.

Column: Table1.XLSX-fit_with_inheritance_model-GeneSym
Caption: Click here for additional data file
Genes (5): ABCA9, LAT, OBSCN, SKOR2, UBXN11

Column: Table1.XLSX-Detalied_interpretation-Gene
Caption: Click here for additional data file
Genes (7): ABCA9, FADS6, LAT, LILRA6, OBSCN, SKOR2, UBXN11
